Source: Rummagene, which extracts columns of genes from supplementary tables. Genes are given as human symbols even where the study used another organism, and not in the table's order.

Genes (2318): AAAS, AACS, AAGAB, AAK1, AAMDC, AARS2, AARSD1, AASDH, ABCA7, ABCB6, ABCB9, ABCC1, ABCC10, ABCC4, ABCD4, ABHD10, ABHD11, ABHD12, ABHD14A, ABHD17A, ABI1, ABL2, ABTB1, ABTB2, ACAD10, ACAP3, ACAT1, ACBD4, ACBD5, ACCS, ACD, ACOT11, ACOT9, ACOX3, ACP7, ACSF2, ACSL1, ACSL3, ACTN1, ACTN4, ACTR1A, ACTR1B, ADAM17, ADAM8, ADARB1, ADAT1, ADCY3, ADCY7, ADD1, ADIPOR2, ADK, ADRM1, ADTRP, AFG2B, AFG3L2, AFMID, AGAP1, AGBL2, AGPAT1, AGRN, AHNAK, AJUBA, AKAP10, AKNA, AKR1B1, AKR7A2, AKT3, ALDH3A2, ALDH4A1, ALDH5A1, ALG11, ALG3, ALG5, ALG9, AMD1, AMFR, AMMECR1L, AMPD2, ANAPC10, ANAPC11, ANK3, ANKEF1, ANKFY1, ANKHD1, ANKMY1, ANKRD11, ANKRD13A, ANKRD13C, ANKRD13D, ANKRD17, ANKRD46, ANKS3, ANKS6, ANP32B, ANPEP, ANTKMT, ANXA11, ANXA2, ANXA8, ANXA8L1, AOAH, AOPEP, AP1G2, AP1M2, AP3B1, AP3B2, AP3D1, AP4B1, AP5Z1, APBB2, APC, APH1A, APH1B, API5, ARAP1, ARAP2, ARAP3, ARFGAP1, ARFRP1, ARHGAP18, ARHGAP27, ARHGAP29, ARHGAP5, ARHGEF1, ARHGEF10, ARHGEF11, ARHGEF19, ARHGEF37, ARHGEF4, ARHGEF40, ARID3B, ARID4A, ARIH2, ARL13B, ARL5B, ARMC10, ARMH1, ARPC1B, ARPC4, ARPP19, ARRB2, ARRDC3, ARV1, ARVCF, ASAP1, ASAP2, ASAP3, ASB6, ASCC2, ASH1L, ASH2L, ASNS, ASPH, ASXL2, ATAD3A, ATAD3B, ATG12, ATG13, ATG2A, ATG4B, ATG9A, ATL2, ATP11A, ATP13A3, ATP2C1, ATP2C2, ATP7A, ATP9A, ATP9B, ATXN1, ATXN2, ATXN2L, ATXN7L2, AUH, AUP1, AURKAIP1, AURKB, AZIN1, B3GALNT1, B3GALNT2, B4GALNT1, B4GALT3, BABAM1, BAG1, BANF1, BANP, BARD1, BAZ2B, BBS4, BCAR1, BCAR3, BCAS3, BCAT2, BCKDHA, BCL2L11, BCL7B, BCLAF1, BCLAF3, BCR, BDH2, BEAN1, BEX3, BICDL2, BIN1, BIN3, BIVM, BKGD, BLTP1, BLVRA, BLZF1, BMAL1, BMAL2, BMF, BMP1, BMS1, BNIP2, BOP1, BORA, BRAF, BRCA1, BRCC3, BRD1, BRD10, BRD9, BRF1, BRPF3, BRSK1, BRWD3, BSG, BSPRY, BTBD3, BTF3L4, BYSL, C19orf12, C21orf58, C22orf39, C2CD5, C5orf34, C8orf33, C9orf85, CABYR, CACYBP, CAD, CAMK2A, CAMK2D, CAMK2G, CAMKK1, CAMLG, CAMTA1, CAMTA2, CAP2, CAPN15, CAPN3, CAPN7, CAPRIN1, CAPRIN2, CARD19, CARD8, CARMIL1, CARMIL3, CARS1, CARS2, CASZ1, CATSPER1, CATSPERE, CBLL1, CBX4, CBY1, CC2D1A, CC2D2A, CCDC122, CCDC125, CCDC14, CCDC22, CCDC24, CCDC25, CCDC50, CCDC77, CCDC88A, CCDC88C, CCDC91, CCDC92, CCM2, CCNC, CCND3, CCNDBP1, CCNH, CCNL1, CCNL2, CCNQ, CCNY, CCNYL1, CCSAP, CCT6B, CCT7, CCZ1, CD109, CD44, CD55, CD58, CD72, CDAN1, CDC14B, CDC25C, CDC40, CDC42BPA, CDC42BPB, CDC42BPG, CDC45, CDC5L, CDK10, CDK18, CDK19, CDK5RAP1, CDK5RAP2, CDKL3, CDKN3, CDS1, CEACAM19, CELSR2, CELSR3, CENPL, CENPT, CENPX, CEP120, CEP15, CEP164, CEP41, CEP43, CEP44, CEP57L1, CEP63, CEP72, CEP89, CERS5, CES1, CES2, CFAP20DC, CFAP251, CFAP44, CFAP69, CFAP96, CFI, CGN, CGREF1, CHD1, CHD1L, CHD3, CHD9, CHFR, CHKB, CHORDC1, CHPF2, CHRM3, CHTF18, CIAPIN1, CIC, CILK1, CIMIP2C, CINP, CIZ1, CKLF, CLCF1, CLCN2, CLDND1, CLHC1, CLIP4, CLK1, CLK2, CLK3, CLK4, CLMB, CLN6, CLOCK, CLPB, CLPX, CLSPN, CLSTN1, CLTCL1, CLUH, CMC2, CMIP, CNDP2, CNOT1, CNOT2, CNPY3, CNTRL, COA1, COA8, COBL, COL16A1, COL18A1, COL1A1, COL27A1, COMMD3, COMMD3-BMI1, COP1, COPE, COPRS, COPS7B, COQ3, COQ5, COQ8A, CPLANE1, CPNE1, CPSF4, CPSF7, CRAT, CRCP, CREB5, CREM, CRISPLD2, CRLS1, CROCC, CRTC1, CRYBG2, CRYBG3, CS, CSAD, CSDE1, CSF2RA, CSGALNACT1, CSGALNACT2, CSNK1G3, CSPP1, CSRNP1, CSTF3, CTBP1, CTBP2, CTC1, CTDSP2, CTDSPL, CTNNAL1, CTNND1, CUEDC1, CUL9, CWF19L1, CXXC1, CXorf38, CYB561, CYB561D2, CYC1, CYP27C1, CYRIB, CZIB, DAB2, DAG1, DBF4B, DBT, DCAF15, DCAF4, DCAF6, DCBLD1, DCLRE1C, DCP1A, DCST2, DCTN2, DCTN5, DCXR, DDA1, DDB2, DDIT3, DDR1, DDX11, DDX19B, DDX31, DDX50, DDX54, DEDD2, DEF6, DEF8, DELE1, DEMA1, DENND10, DENND1A, DENND2B, DENND3, DENND5B, DENND6A, DEPDC1B, DEPDC4, DFFB, DGKA, DGKD, DGKE, DGKZ, DHPS, DHRS1, DHX33, DHX34, DHX8, DIABLO, DIS3, DIS3L, DLG4, DLGAP5, DLST, DMBT1, DMD, DMKN, DMPK, DMXL1, DMXL2, DNA2, DNAH14, DNAI4, DNAJA3, DNAJB14, DNAJC16, DNAJC19, DNAJC21, DNAJC6, DNAJC7, DNASE1, DNM2, DNMT3A, DOCK5, DOCK6, DOK1, DONSON, DOP1A, DPAGT1, DPH2, DPH5, DPH7, DPM1, DPP7, DPP8, DPP9, DPY19L3, DPY19L4, DSC3, DSN1, DST, DTNB, DTX2, DTYMK, DUS1L, DUS2, DUS4L, DUSP8, DVL1, DVL2, DVL3, DXO, DYNC2H1, DZIP1L, EBPL, ECHDC1, ECI1, ECSIT, ECT2, EDEM2, EDRF1, EED, EEF1B2, EEF1D, EFHC1, EFHD2, EFNA5, EFTUD2, EHBP1L1, EHHADH, EHMT1, EHMT2, EIF2AK2, EIF2B5, EIF2D, EIF3D, EIF3M, EIF4G1, EIF5, EIF5A, EIPR1, ELAC2, ELL2, ELOC, ELOVL7, EMG1, EMILIN2, EML3, EML5, EMP3, EMSY, ENAH, ENKD1, ENO2, ENO3, ENOSF1, ENTPD6, ENTREP3, EOLA2, EPB41, EPB41L1, EPC1, EPG5, EPGN, EPHB4, EPN3, EPS8, EPS8L1, ERAP1, ERBB2, ERCC2, ERCC6L, ERCC6L2, ERCC8, ERI1, ERI2, ERMARD, ERMP1, ERP44, ERRFI1, ERVK3-1, ESPL1, ESRP1, ESYT2, ETF1, ETFA, ETFBKMT, ETV6, EVA1C, EVI5, EVPLL, EXD2, EXOC2, EXOC3, EXOC3L1, EXOG, EXOSC1, EXT1, EXTL3, EZH2, FAAH, FAAH2, FAAP100, FAAP20, FAHD2A, FAM111A, FAM120A, FAM131C, FAM135A, FAM13A, FAM13B, FAM161B, FAM168A, FAM169A, FAM185A, FAM193A, FAM227B, FAM228B, FAM234A, FAM32A, FAM53C, FANCA, FANCD2, FANCE, FANCI, FANCL, FAP, FARSB, FASN, FASTKD1, FBLIM1, FBXL15, FBXL4, FBXL8, FBXO21, FBXO44, FBXO9, FBXW8, FCHSD1, FCSK, FDPS, FDXR, FECH, FERRY3, FGD4, FGFR1OP2, FGGY, FHIP1A, FHIP1B, FIGN, FIS1, FKBP15, FKBP7, FKBP8, FLAD1, FLCN, FLNA, FLOT1, FLT3LG, FLYWCH1, FMNL1, FMNL3, FNBP4, FNDC3A, FNIP1, FOXK2, FPGS, FRMD8, FRYL, FTO, FTSJ1, FXYD3, FYN, G2E3, G6PD, GABARAPL1, GABRE, GADD45B, GALM, GALNT13, GALNT14, GALNT7, GALT, GAPVD1, GARNL3, GAS2L3, GAS6, GATAD2A, GATB, GATD1, GBA1, GBF1, GCLC, GCSH, GDAP2, GDI2, GEMIN4, GEMIN6, GEMIN7, GET3, GFM2, GGA1, GGT1, GGT5, GID8, GIGYF1, GIGYF2, GINM1, GIPC1, GIT1, GLA, GLCCI1, GLMN, GLOD4, GMEB2, GMIP, GMPPB, GNAL, GNB1L, GNG5, GNPDA1, GNPDA2, GOLGA3, GOLGA5, GOLIM4, GOLPH3L, GON4L, GORAB, GORASP1, GOSR2, GPATCH2L, GPD1L, GPR153, GPR161, GPS1, GPSM2, GRAMD1A, GRAMD1C, GRAMD2A, GRINA, GRIPAP1, GSAP, GSDMD, GSS, GSTZ1, GTF2H1, GTF2IRD1, GTPBP10, GTPBP8, GUCD1, HAGHL, HAUS2, HAUS8, HCFC1, HDAC10, HDAC11, HDAC7, HDAC8, HDLBP, HEATR6, HECTD4, HELB, HELZ, HELZ2, HEMK1, HERC1, HERC3, HEXA, HGH1, HGS, HGSNAT, HIP1R, HIRA, HM13, HMBOX1, HMG20B, HMGN1, HMGXB3, HMOX1, HMOX2, HNRNPA2B1, HNRNPD, HNRNPH1, HNRNPH3, HNRNPR, HOMER3, HPF1, HPS3, HPS4, HPS5, HR, HRAS, HROB, HS1BP3, HSD17B8, HSPA14, HSPA9, HSPG2, HSPH1, HUWE1, IAH1, IARS1, ICE2, IDE, IDH3A, IDH3G, IDS, IDUA, IFNGR1, IFRD2, IFT122, IFT172, IFT22, IFT27, IFT52, IFT56, IFT88, IGF2BP3, IGSF1, IGSF3, IKZF4, IL10RB, IL13RA1, IL15, IL15RA, IL17RC, IL17RE, IL18, IL1RAP, IL32, ILDR1, ILF3, IMMP1L, IMPA1, IMPDH1, IMPDH2, INAVA, ING4, INO80C, INO80E, INPP4B, INPP5A, INPP5E, INPP5F, INPP5J, INPP5K, INPPL1, INTS1, INTS13, INTS14, INTS3, IP6K2, IPO4, IPO8, IQCE, IQCH, IQGAP3, IQSEC1, IRAK1, IRAK4, IRF2, IRF3, IRF5, IRF6, IRF7, IRF9, ISCU, ISOC2, ISY1, ISYNA1, ITFG2, ITGA3, ITGAE, ITGAV, ITGB4, ITGB5, ITIH4, ITPA, ITSN2, IVD, JADE1, JAG2, JARID2, JMJD1C, JMJD7-PLA2G4B, KANK1, KANSL2, KANSL3, KAT2A, KAT5, KAT6B, KATNAL1, KCNC4, KCNN4, KCTD13, KCTD20, KCTD6, KDM4C, KDM6A, KDM6B, KDSR, KHDRBS3, KHK, KIAA0319, KIAA0586, KIAA1191, KIAA1549, KIF13A, KIF13B, KIF18A, KIF1B, KIF1C, KIF21A, KIF3A, KIFC3, KIN, KIRREL1, KLC1, KLF4, KLHDC4, KLHL2, KLHL35, KLRG2, KMT2D, KMT2E, KNL1, KNSTRN, KRABD2, KRABD4, KRAS, KRT7, KRT80, KSR1, KTN1, L1CAM, LAMA5, LAMB3, LANCL3, LARGE2, LARP4, LARS1, LARS2, LCA5, LCAT, LCOR, LDLR, LEPR, LGMN, LHPP, LIFR, LIG1, LIN37, LIPT1, LMAN2L, LMBR1, LMTK2, LONP1, LONRF3, LPAR2, LPIN2, LRR1, LRRC23, LRRC40, LRRC45, LRRC69, LRRC8D, LRRFIP1, LRRK1, LSM12, LSM14A, LSM14B, LSR, LTBP1, LTBP3, LTBR, LUC7L, LUC7L3, LYPLAL1, LYSMD4, LZTFL1, M6PR, MACC1, MACO1, MACROD1, MAD1L1, MADD, MAN2B2, MAN2C1, MANBA, MANEAL, MAP2K2, MAP2K3, MAP3K20, MAP3K6, MAP4K3, MAP4K4, MAPK12, MAPK9, MAPKAP1, MAPKAPK5, MAPT, MARCHF7, MARCHF8, MARF1, MARK1, MARK2, MATK, MB, MBD1, MBD2, MBD5, MBTPS1, MCAM, MCCC2, MCFD2, MCM3AP, MCTP1, MCU, MDC1, MDFI, MDH1, MDM2, ME1, ME2, MECP2, MECR, MED1, MED12L, MED15, MED16, MED17, MED24, MED31, MEGF6, MEIS2, MEIS3, MELK, METTL21A, METTL25, METTL26, METTL3, METTL4, METTL5, METTL6, MFAP2, MFN2, MFSD2A, MGAT5B, MGME1, MGMT, MGST1, MIA2, MIB1, MIB2, MICAL2, MICAL3, MICALL1, MICOS10, MIDN, MIEF1, MIER2, MIGA1, MIMS1, MINDY3, MIOS, MIS12, MIS18BP1, MKLN1, MKNK2, MLH1, MLH3, MLKL, MLLT10, MLLT6, MMACHC, MMP2, MMS22L, MND1, MNMIP1, MOB1B, MOCOS, MORC2, MPC1, MPDU1, MPHOSPH8, MPHOSPH9, MPI, MPRIP, MPV17, MPV17L, MRC2, MRGBP, MRNIP, MROH1, MROH8, MRPL3, MRPL30, MRPL48, MRPL52, MRPL55, MRPS35, MRPS6, MSANTD3, MSH5, MSTO1, MT1X, MTA1, MTA3, MTBP, MTCH1, MTDH, MTERF1, MTF2, MTFP1, MTHFD2L, MTHFSD, MTMR11, MTMR12, MTMR2, MTMR3, MTMR6, MTNAP1, MTO1, MTRF1, MTSS1, MTUS1, MUTYH, MVB12A, MVK, MYCBP2, MYH10, MYO15B, MYO18A, MYO5B, MYO5C, MYOF, MZF1, N4BP2, N4BP2L2, NAA10, NAA15, NAA16, NAA25, NAA35, NAAA, NAB1, NADK, NADK2, NADSYN1, NAE1, NAGLU, NAPB, NAPRT, NARS2, NASP, NBAS, NBPF15, NBPF9, NBR1, NCAPH2, NCKAP5L, NCOA2, NCOA6, NCOA7, NCOR2, NDEL1, NDOR1, NDUFAF6, NDUFS4, NDUFS8, NDUFV1, NECTIN4, NEDD8, NEIL2, NEK1, NELFA, NELFCD, NEMF, NEURL1B, NEURL4, NF1, NF2, NFAT5, NFYA, NGLY1, NHSL3, NIN, NINL, NIPAL3, NIPSNAP1, NKIRAS2, NMD3, NME4, NME7, NMRAL1, NMRK1, NMT1, NOC4L, NOL3, NOTCH3, NOVA1, NPAS2, NPC1, NPDC1, NPEPPS, NPHP3, NPHP4, NPIPA1, NPIPA6, NPIPB5, NPLOC4, NPRL2, NR2C1, NR4A2, NRBF2, NRDC, NRG1, NRIP1, NSD2, NSFL1C, NSMCE2, NSRP1, NSUN2, NT5DC3, NT5DC4, NT5E, NTAN1, NUBP2, NUBPL, NUCKS1, NUDCD3, NUDT2, NUMB, NUP155, NUP54, NUP62, NUP85, NUP88, NUSAP1, NVL, NWD1, OARD1, OBSCN, OBSL1, OCIAD2, ODAD1, ODF2, OFD1, OGA, OGDHL, OGFOD2, OGFOD3, OGT, ORC2, ORC4, OSBPL10, OSBPL1A, OSBPL2, OSBPL3, OSBPL5, OSBPL7, OSBPL9, OSTM1, OTUD7A, OXSR1, P2RX4, P3H4, P4HA2, PABPC1L, PACRGL, PACSIN3, PAFAH1B1, PAK3, PAK4, PALB2, PALD1, PALM2AKAP2, PAM, PAM16, PAN3, PANX1, PAOX, PAPLN, PAPPA, PAQR3, PARD3, PARD3B, PARD6B, PARN, PARP12, PARPBP, PATJ, PATL1, PAX6, PBXIP1, PC, PCBP3, PCBP4, PCGF1, PCK2, PCNP, PCNX1, PCSK6, PCYT2, PDCD2L, PDCD6, PDE10A, PDE3A, PDE7A, PDGFA, PDHA1, PDLIM2, PDS5A, PDS5B, PEAK1, PECR, PEF1, PELI1, PELI3, PER1, PER3, PEX14, PEX16, PEX2, PEX26, PEX5, PEX6, PFAS, PFDN6, PFKL, PGAM5, PGAP2, PGAP3, PGAP6, PGGT1B, PGLS, PGM3, PHC1, PHC2, PHC3, PHEX, PHF11, PHF20L1, PHF21A, PHF3, PHF7, PHLDB2, PHLDB3, PHRF1, PHYH, PHYKPL, PI4K2A, PIAS4, PICALM, PIEZO1, PIF1, PIGB, PIGK, PIGL, PIGO, PIGQ, PIGU, PIK3CB, PIKFYVE, PILRB, PIP4K2A, PIP5K1C, PIP5KL1, PIR, PISD, PITPNM2, PITX2, PKD1L2, PKIG, PKM, PKMYT1, PLA2G6, PLAUR, PLCB1, PLCB3, PLCD3, PLCG1, PLD2, PLD3, PLEKHA1, PLEKHA4, PLEKHA5, PLEKHA6, PLEKHB2, PLEKHG2, PLEKHH3, PLEKHM1, PLEKHM2, PLEKHN1, PLIN3, PLOD2, PLOD3, PLPP4, PLSCR1, PLSCR3, PLSCR4, PLXNB1, PLXNB3, PLXND1, PM20D2, PMF1, PML, PMM2, PMP22, PMS1, PNISR, PNPLA6, PNPO, POC5, PODXL, POFUT2, POGLUT1, POLB, POLDIP3, POLE2, POLG, POLK, POLL, POLM, POLR2D, POLR2E, POLR3A, POLR3H, POLRMT, POMGNT1, PON3, POU2F1, PPA2, PPARA, PPCDC, PPFIBP1, PPFIBP2, PPHLN1, PPIA, PPIE, PPIL2, PPIL3, PPM1A, PPM1F, PPOX, PPP1CA, PPP1CB, PPP1R12B, PPP1R12C, PPP1R13B, PPP1R13L, PPP1R16A, PPP1R21, PPP1R26, PPP1R37, PPP1R9B, PPP2R1A, PPP2R2A, PPP2R5A, PPP2R5C, PPP3CA, PPP4C, PPP6C, PPP6R3, PPRC1, PPT2, PRDM5, PRELID2, PREPL, PRKAG2, PRKAR2A, PRKCZ, PRKD2, PRKDC, PRKRA, PRKRIP1, PRMT1, PRMT7, PROSER3, PRP4K, PRPF40B, PRPF6, PRPSAP2, PRR12, PRR5, PRR5-ARHGAP8, PRRC2A, PRRG1, PRRG2, PRRT1, PRSS12, PRUNE1, PSEN2, PSIP1, PSMD3, PSMD5, PSME3IP1, PSPH, PTAR1, PTK2, PTK2B, PTPDC1, PTPN13, PTPN20, PTPN21, PTPN23, PTPN6, PTPRB, PTPRU, PTS, PUDP, PUF60, PUM1, PUS1, PUS7, PXDC1, PXK, PXN, PXYLP1, PYCR1, QRICH2, QTGAL, QTRT1, RAB11FIP3, RAB17, RAB1A, RAB23, RAB25, RAB26, RAB28, RAB34, RAB3GAP1, RAB40B, RAB5A, RAB5IF, RABEPK, RABGGTA, RAC2, RACGAP1, RAD18, RAD51AP1, RAD51D, RAD52, RAD54L, RAD9A, RAF1, RALGAPA1, RALGAPA2, RALGPS2, RAN, RANBP10, RANBP3, RANGAP1, RAP1B, RAPGEF1, RAPH1, RARG, RASSF1, RASSF6, RAVER1, RBBP5, RBKS, RBM10, RBM12B, RBM19, RBM23, RBM25, RBM33, RBM39, RBM41, RBM42, RBM4B, RBM6, RBX1, RC3H2, RCAN3, RCC1, RCCD1, RCE1, RDH13, RECQL4, RECQL5, RELB, RELCH, RELL2, REPS2, RERE, RESF1, RETSAT, REXO2, RFC5, RFT1, RFWD3, RFXANK, RICTOR, RIMS2, RIN1, RIN2, RIN3, RIPK1, RIPK2, RIPK4, RLF, RMND1, RMP64, RNASEH1, RNF111, RNF115, RNF167, RNF170, RNF185, RNF19B, RNF24, RNF41, RNF44, RNF8, RNMT, RO60, ROR2, RPA1, RPA2, RPAP1, RPAP3, RPE, RPIA, RPL17, RPLP2, RPP30, RPS2, RPS6KA4, RPS6KB2, RPS6KL1, RPS9, RPSA, RPTOR, RRAS2, RRP12, RRP9, RSRC1, RSRC2, RTN4, RUFY1, RUFY2, RUNX1, RUVBL1, RUVBL2, RXRB, SAAL1, SAMD11, SAMD4A, SANBR, SARS1, SART1, SART3, SAT1, SAT2, SATB1, SAXO6, SBF1, SBNO2, SCAF1, SCAMP4, SCAP, SCARA5, SCARB1, SCARF2, SCD, SCLT1, SCLY, SCNN1A, SCRIB, SDCCAG8, SDHC, SDR39U1, SEC11A, SEC14L2, SEC14L4, SEC16A, SEH1L, SEMA3B, SEMA4F, SENP7, SEPTIN2, SEPTIN6, SEPTIN9, SERAC1, SERGEF, SERINC2, SERINC5, SERPINB1, SERPINB6, SERPINH1, SESTD1, SETD5, SETD6, SETDB2, SETMAR, SEZ6L2, SF1, SFI1, SFT2D2, SFXN1, SGCE, SGF29, SGTA, SH2B2, SH2D3A, SH3GL2, SH3YL1, SHC1, SHKBP1, SHOC2, SIGIRR, SIKE1, SIMC1, SIN3A, SIN3B, SIRAL1, SIRT1, SIRT2, SIRT3, SIRT5, SLC10A7, SLC12A4, SLC12A9, SLC16A5, SLC16A6, SLC17A5, SLC1A3, SLC22A1, SLC22A15, SLC22A5, SLC24A1, SLC25A1, SLC25A10, SLC25A13, SLC25A15, SLC25A17, SLC25A26, SLC25A29, SLC25A36, SLC26A6, SLC27A1, SLC27A3, SLC2A11, SLC2A8, SLC30A6, SLC33A1, SLC35A5, SLC35D2, SLC35D4, SLC35F2, SLC35H1, SLC37A2, SLC37A4, SLC38A1, SLC38A2, SLC38A7, SLC38A9, SLC39A9, SLC43A1, SLC44A1, SLC47A2, SLC4A3, SLC4A7, SLC50A1, SLC52A2, SLC66A2, SLC68A1, SLC6A2, SLC7A6, SLC8B1, SLC9D1, SLCO4A1, SLIT2, SLIT3, SLMAP, SLTM, SMAD2, SMAD9, SMAP1, SMARCC2, SMC4, SMC6, SMCHD1, SMCO2, SMDT1, SMG7, SMG8, SMN1, SMNDC1, SMOX, SMPDL3B, SMTN, SMU1, SMYD2, SNAP25, SNAPC4, SNRNP70, SNRPN, SNTA1, SNW1, SNX1, SNX13, SNX16, SNX21, SNX6, SNX7, SNX9, SORBS2, SOX13, SP100, SP140L, SP3, SPAG5, SPATA6L, SPATS2, SPECC1, SPECC1L, SPEG, SPG21, SPG7, SPIDR, SPIN1, SPINK13, SPIRE2, SPOP, SPOUT1, SPPL2B, SPRED2, SPRY4, SPRYD3, SPTAN1, SRC, SREBF1, SREBF2, SRF, SRGAP3, SRPK2, SRRD, SRRM1, SRRT, SRSF1, SRSF11, SRSF4, SRSF7, SS18, SS18L1, SSBP3, SSH3, SSR4, SSX2IP, ST3GAL4, ST6GALNAC2, ST6GALNAC4, ST7, ST8SIA4, STAG1, STAP2, STAU1, STK26, STK38L, STK40, STON1, STON2, STPG1, STRBP, STRIP1, STRN4, STUB1, STX1A, STX8, STXBP2, STYXL1, SULT1A1, SUMF2, SUN1, SUPT20H, SUPT3H, SWAP70, SYCP2L, SYNE4, SYNGR4, SYT14, SYT7, SYTL1, SZT2, TADA2A, TADA3, TAF15, TAF1C, TAF1D, TAF4, TAF4B, TAF6, TAFAZZIN, TAOK3, TAPBP, TAPT1, TARDBP, TASP1, TATDN3, TAX1BP1, TBC1D10B, TBC1D12, TBC1D22A, TBC1D22B, TBC1D32, TBC1D5, TBC1D8, TBCD, TBCEL, TBL1X, TBL1XR1, TBL2, TBPL1, TBX2, TCEA1, TCEAL4, TCERG1, TCF25, TCF7L2, TCP1, TCTN1, TDP1, TDRD3, TEAD1, TEAD4, TELO2, TEPSIN, TET2, TET3, TEX10, TFCP2, TGFB2, TGFBR1, TGFBRAP1, TGM1, THADA, THEM4, THOC7, THOP1, THSD4, THTPA, TIMM23, TIMM44, TINAGL1, TIRAP, TKFC, TLCD3A, TLCD4, TLE1, TLE2, TLE3, TLE4, TLE6, TMBIM1, TMC4, TMCC1, TMEM107, TMEM117, TMEM126B, TMEM131L, TMEM132A, TMEM147, TMEM14B, TMEM156, TMEM161A, TMEM164, TMEM168, TMEM170A, TMEM175, TMEM179B, TMEM181, TMEM183A, TMEM214, TMEM218, TMEM230, TMEM245, TMEM25, TMEM259, TMEM260, TMEM268, TMEM41A, TMEM63A, TMEM94, TMEM9B, TMUB2, TMX3, TNC, TNFRSF10B, TNFRSF12A, TNFRSF1A, TNFSF9, TNIP1, TNK1, TNNT1, TNNT2, TNPO3, TNRC18, TNRC6A, TNS1, TNXB, TOM1, TOM1L2, TONSL, TOP6BL, TP53AIP1, TPCN1, TPCN2, TPM1, TPP2, TPR, TPRA1, TRA2A, TRA2B, TRABD, TRAF2, TRAF3, TRAF7, TRAK2, TRAPPC10, TRAPPC13, TRAPPC4, TREX2, TRIM14, TRIM16, TRIM26, TRIM33, TRIM37, TRIM47, TRIM5, TRIO, TRIOBP, TRIP11, TRMT1, TRMT2B, TRMT61B, TRMU, TRNAU1AP, TRNT1, TROAP, TRPA1, TRPM7, TRPT1, TRPV4, TSC2, TSC22D2, TSEN15, TSEN54, TSFM, TSLIG3C, TSNARE1, TSNAX, TSPAN14, TSPAN5, TSPOAP1, TTC1, TTC13, TTC14, TTC27, TTC39C, TTI1, TTPAL, TUBD1, TUBGCP6, TVP23C, TXNRD3, TYK2, TYMP, TYSND1, U2AF1L4, U2SURP, UBA2, UBE2D2, UBE2D3, UBE2F, UBE2J2, UBE2V1, UBE2V2, UBE3A, UBL7, UBP1, UBR1, UBR3, UBR4, UBTF, UBXN11, UBXN6, UBXN7, UCHL3, UCHL5, UEVLD, UHRF2, ULK2, ULK3, UMAD1, UNC5B, UPF3A, URB2, URI1, UROS, USP21, USP22, USP25, USP30, USP32, USP33, USP35, USP36, USP40, USP43, USP45, USP48, USP5, USP53, USP54, USPL1, UTP11, VAPB, VARS1, VARS2, VASP, VAV2, VCF1, VCPKMT, VEGFA, VEGFB, VIRMA, VMA22, VPS11, VPS33B, VPS37A, VPS4B, VPS51, VPS54, VTA1, WASF3, WASHC2A, WBP1, WDFY1, WDFY3, WDR11, WDR20, WDR27, WDR35, WDR4, WDR41, WDR45, WDR5, WDR54, WDR59, WDR62, WDR81, WDR83OS, WDR90, WDR91, WHR1, WHRN, WIPI1, WIZ, WNK1, WNT10A, WNT5A, WRAP53, WWC2, XDH, XIAP, XPNPEP1, XPNPEP3, XPO1, XPO6, XPOT, XRN2, XYLB, XYLT2, YAF2, YBX3, YDJC, YIF1A, YME1L1, YTHDF2, YY1AP1, ZBED11, ZBTB1, ZBTB20, ZBTB25, ZBTB35, ZBTB37, ZBTB38, ZBTB40, ZBTB41, ZBTB44, ZBTB8A, ZC3H14, ZCCHC14, ZCWPW1, ZDHHC16, ZDHHC21, ZDHHC24, ZDHHC3, ZDHHC5, ZER1, ZFAND1, ZFAND5, ZFAT, ZFTA, ZFTRAF1, ZFX, ZFYVE16, ZFYVE19, ZFYVE27, ZFYVE9, ZGRF1, ZHX2, ZMPSTE24, ZNF121, ZNF140, ZNF211, ZNF212, ZNF232, ZNF236, ZNF250, ZNF251, ZNF256, ZNF26, ZNF264, ZNF283, ZNF287, ZNF304, ZNF320, ZNF326, ZNF329, ZNF335, ZNF417, ZNF419, ZNF436, ZNF451, ZNF507, ZNF512B, ZNF518A, ZNF519, ZNF532, ZNF548, ZNF559, ZNF559-ZNF177, ZNF562, ZNF573, ZNF584, ZNF592, ZNF595, ZNF598, ZNF609, ZNF619, ZNF630, ZNF638, ZNF655, ZNF664, ZNF696, ZNF738, ZNF772, ZNF79, ZNF791, ZNF793, ZNF805, ZNF814, ZNF821, ZNF92, ZNG1A, ZNG1B, ZNG1C, ZNG1F, ZNHIT3, ZRANB1, ZRANB3, ZSCAN30, ZSCAN31, ZSCAN32, ZSWIM4, ZSWIM7, ZUP1, ZWILCH, ZYG11A, ZZEF1, ZZZ3
Column: can-25-4971_table_s9_suppst9.xlsx-SUM149-SE_MATS_JC-GeneID

Genes (324): ABCA2, ABCC5, ACADVL, ACBD4, ACTB, ADCY3, ADGRG1, ADNP, ADSS1, ALKBH1, ALKBH6, ALS2CL, ANKRD13A, ANKRD17, ANKRD18B, ANKS6, AP3D1, AP5Z1, APBB2, APRT, ARID3B, ARRB2, ATF6B, ATG16L2, ATP13A2, ATRX, ATXN2L, AURKB, B4GALT3, BAG6, BAP1, BAZ2A, BLOC1S6, BRCA1, BRPF1, CAMK2B, CBARP, CCDC125, CCDC74B, CD22, CDC27, CDC34, CDCA7L, CDK11A, CENPT, CEP78, CERS4, CHCHD7, CHERP, CHFR, CHTF18, CIART, CIRBP, CLASRP, CLK4, CNN2, COL5A1, COPS3, CPSF7, DCAF11, DDB2, DDIT3, DDX11, DDX19A, DDX3X, DECR2, DHDDS, DHPS, DNAJC10, DNAJC17, DNASE1, DNM1, DPH1, DRAP1, DTWD1, DVL2, EBF4, EDF1, EEF1D, EIF2B4, EIF2B5, EIF4G1, EIF5, ELAC1, ELOVL1, ENY2, EWSR1, FAM193B, FAM219A, FAM3A, FBXL8, FBXO17, FCF1, FDXR, FN1, FOSL2, FOXP4, FOXRED1, FUBP1, GATD1, GCOM1, GEN1, GFUS, GNAS, GORASP1, GPAA1, GPHRA, GPSM2, GREB1, GRINA, HAGHL, HAUS4, HDAC7, HDAC8, HM13, HMBOX1, HMG20B, HMGN1, HOMER2, HSF1, HTT, IKZF5, IL17RC, IMPA1, ING4, INO80C, INTS11, INTS8, IRAK1, IRX4, ISG20, ITFG2, KDM1B, KIF20B, KRTCAP2, LARGE2, LMBR1L, LY6E, LYPLAL1, MCM8, MECR, MEIS3, METTL15, MGA, MGRN1, MINK1, MKLN1, MKS1, MLST8, MOK, MPDU1, MPV17, MSTO1, MTA1, MXD1, NAPRT, NAT9, NCOA7, NECAP1, NEMF, NEURL4, NOC2L, NRGN, NUP62, OCEL1, OFD1, PABIR2, PAF1, PAK1, PAM16, PCBP2, PCGF3, PDIA2, PDIA5, PER3, PHKG2, PHRF1, PIGT, PILRB, PKD1, PLEKHH3, PLEKHM2, PNPLA8, POLD2, PPAT, PPIG, PPOX, PPP1R3E, PPP1R3F, PPP4C, PPT2, PQBP1, PRELID3B, PRKAG1, PRP4K, PRPF40B, PRR13, PRR5, PSAP, PSMA3, PSPH, PXN, QTRT1, RAB3IP, RACGAP1, RAD52, RASAL1, RBM5, RETREG2, REV1, RFC2, RHBG, RHNO1, RHOT2, RIN1, RITA1, RNF111, RNF44, RPL22L1, RPS24, RPS6KA4, RPS6KB2, RPS9, RSRP1, RTEL1, RUSC1, S100A13, SAFB, SARM1, SBNO1, SCARF2, SCRN2, SCYL1, SDAD1, SEC16A, SERBP1, SETD5, SF1, SH3BP2, SHKBP1, SHMT2, SKIC8, SLC25A36, SLC25A39, SLC29A4, SLC2A8, SLC44A1, SNX5, SPG7, SPIN1, SPIN3, SRA1, SRGAP2B, SRSF5, ST3GAL4, ST3GAL5, ST6GALNAC6, STK36, SUPT20H, SUPT7L, SYCP2, SYNE4, TAB3, TAF1D, TANGO2, TARDBP, TBC1D32, TBL2, TCEAL4, TCF20, TCF3, TCOF1, TECR, TERF2, TGFBI, THBS3, THRB, TICRR, TJAP1, TMCO6, TMEM116, TMEM39B, TMEM63B, TMEM94, TMPRSS4, TRAPPC11, TRAPPC13, TRAPPC2L, TRIP12, TRMT44, TSGA10, TSLIG1, TTC23, TTC31, TTC39B, TTC7B, TUBGCP5, UBE3A, URM1, USP39, VPS35L, VPS51, WDR26, XPNPEP1, YAF2, YJEFN3, YY1AP1, ZBED11, ZBTB17, ZC3H13, ZDHHC20, ZMIZ2, ZNF100, ZNF124, ZNF169, ZNF19, ZNF226, ZNF23, ZNF232, ZNF433, ZNF496, ZNF692, ZNF707, ZUP1
Column: can-25-4971_table_s10_suppst10.xlsx-EMPTY-A3SS_MATS_JC-GeneID

Genes (326): ABCA2, ABCC5, ACADVL, ACBD4, ACTB, ADCY3, ADGRG1, ADNP, ADSS1, ALKBH1, ALKBH6, ALS2CL, ANKRD13A, ANKRD17, ANKRD18B, ANKS6, AP3D1, AP5Z1, APBB2, APRT, ARID3B, ARRB2, ATF6B, ATG16L2, ATP13A2, ATRX, ATXN2L, AURKB, B4GALT3, BAG6, BAP1, BAZ2A, BLOC1S6, BRCA1, BRPF1, CAMK2B, CBARP, CCDC125, CCDC74B, CD22, CDC27, CDC34, CDCA7L, CDK11A, CENPT, CEP78, CERS4, CHCHD7, CHERP, CHFR, CHTF18, CIART, CIRBP, CLASRP, CLK4, CNN2, COL5A1, COPS3, CPSF7, DCAF11, DDB2, DDIT3, DDX11, DDX19A, DDX3X, DECR2, DHDDS, DHPS, DNAJC10, DNAJC17, DNASE1, DNM1, DPH1, DRAP1, DTWD1, DVL2, EBF4, EDF1, EEF1D, EIF2B4, EIF2B5, EIF4G1, EIF5, ELAC1, ELOVL1, ENY2, EWSR1, FAM193B, FAM219A, FAM3A, FBXL8, FBXO17, FCF1, FDXR, FN1, FOSL2, FOXP4, FOXRED1, FUBP1, GATD1, GCOM1, GEN1, GFUS, GNAS, GORASP1, GPAA1, GPHRA, GPSM2, GREB1, GRINA, HAGHL, HAUS4, HDAC7, HDAC8, HM13, HMBOX1, HMG20B, HMGN1, HOMER2, HSF1, HTT, IKZF5, IL17RC, IMPA1, ING4, INO80C, INTS11, INTS8, IRAK1, IRX4, ISG20, ITFG2, KDM1B, KIF20B, KRTCAP2, LARGE2, LMBR1L, LY6E, LYPLAL1, MATR3, MCM8, MECR, MEIS3, METTL15, MGA, MGRN1, MINK1, MKLN1, MKS1, MLST8, MOK, MPDU1, MPV17, MSTO1, MTA1, MXD1, NAPRT, NAT9, NCOA7, NECAP1, NEMF, NEURL4, NOC2L, NRGN, NUP62, OCEL1, OFD1, PABIR2, PAF1, PAK1, PAM16, PAXX, PCBP2, PCGF3, PDIA2, PDIA5, PER3, PHKG2, PHRF1, PIGT, PILRB, PKD1, PLEKHH3, PLEKHM2, PNPLA8, POLD2, PPAT, PPIG, PPOX, PPP1R3E, PPP1R3F, PPP4C, PPT2, PQBP1, PRELID3B, PRKAG1, PRP4K, PRPF40B, PRR13, PRR5, PSAP, PSMA3, PSPH, PXN, QTRT1, RAB3IP, RACGAP1, RAD52, RASAL1, RBM5, RETREG2, REV1, RFC2, RHBG, RHNO1, RHOT2, RIN1, RITA1, RNF111, RNF44, RPL22L1, RPS24, RPS6KA4, RPS6KB2, RPS9, RSRP1, RTEL1, RUSC1, S100A13, SAFB, SARM1, SBNO1, SCARF2, SCRN2, SCYL1, SDAD1, SEC16A, SERBP1, SETD5, SF1, SH3BP2, SHKBP1, SHMT2, SKIC8, SLC25A36, SLC25A39, SLC29A4, SLC2A8, SLC44A1, SNX5, SPG7, SPIN1, SPIN3, SRA1, SRGAP2B, SRSF5, ST3GAL4, ST3GAL5, ST6GALNAC6, STK36, SUPT20H, SUPT7L, SYCP2, SYNE4, TAB3, TAF1D, TANGO2, TARDBP, TBC1D32, TBL2, TCEAL4, TCF20, TCF3, TCOF1, TECR, TERF2, TGFBI, THBS3, THRB, TICRR, TJAP1, TMCO6, TMEM116, TMEM39B, TMEM63B, TMEM94, TMPRSS4, TRAPPC11, TRAPPC13, TRAPPC2L, TRIP12, TRMT44, TSGA10, TSLIG1, TTC23, TTC31, TTC39B, TTC7B, TUBGCP5, UBE3A, URM1, USP39, VPS35L, VPS51, WDR26, XPNPEP1, YAF2, YJEFN3, YY1AP1, ZBED11, ZBTB17, ZC3H13, ZDHHC20, ZMIZ2, ZNF100, ZNF124, ZNF169, ZNF19, ZNF226, ZNF23, ZNF232, ZNF433, ZNF496, ZNF692, ZNF707, ZUP1
Column: can-25-4971_table_s10_suppst10.xlsx-EMPTY-A3SS_MATS_JC-geneSymbol

Genes (332): ABCB8, ACAA1, ACAD9, ACSF3, ADAMTS13, ADAR, ADCY9, AFAP1L2, AKAP8L, AKT2, ALDH16A1, ALDH18A1, ALDH3B1, AP1G1, AP1G2, AP4M1, APEH, APRT, ARHGAP27, ARRB2, ASIC1, ATG16L1, ATG4B, ATP2C1, ATP5MC1, ATP6AP1, ATXN2L, AUP1, BACC1, BAZ2A, BCL2L1, BCL9, BEST1, BRCA1, BRF1, BSCL2, BUD23, C18orf54, C5orf22, CCDC14, CCN5, CD151, CD46, CDK11A, CDK16, CDK5RAP3, CDK7, CENPX, CFL2, CHD4, CHEK2, CHTF18, CIROZ, CLN3, CLTCL1, CMTR1, CNOT4, COBLL1, COQ7, CPEB2, CSAD, CTIF, CTNND1, CTSL, CWC25, DCUN1D1, DDX3X, DEDD, DEDD2, DET1, DGLUCY, DHPS, DNAJC16, DPH2, DPP7, DPY30, EEF1D, EIF2B5, EIF3K, EIF4G2, ELMO3, EMC4, EOLA2, ERAL1, ERBB2, ESPL1, ESRP2, EXD3, EXOSC1, FAHD2A, FAM114A2, FAM149B1, FANCA, FANCL, FBXW5, FIBP, FIGNL1, FKBP10, FNTA, FPGT, FUZ, FXYD3, GAPVD1, GDAP1, GET1, GNAS, GORASP1, GRK2, HAGHL, HARS1, HAUS4, HDHD2, HEXD, HMGN2, HP1BP3, HSD17B10, HSD3B7, HSF1, HSF4, HYI, HYOU1, IFI6, IL17RC, ING4, INPP5B, INTS6L, IRF3, ITFG2, IVD, JADE2, JMJD8, KANK2, KCNN4, KDM2A, KHSRP, KLC1, KLK11, KMT2D, KRABD4, LETMD1, LMLN, LRRC28, LRSAM1, LZTR1, MADD, MAGIX, MAP3K4, MBD5, MCM4, MCRIP2, MEIS3, MGAT4B, MGLL, MIB2, MIER1, MIGA2, MLX, MPI, MRPL21, MRPL43, MRPS11, MRPS23, MRRF, MTMR11, MTO1, MUTYH, MVD, MYL5, MYL6, MYO15B, NAA16, NAA38, NAA40, NAA60, NADK, NCDN, NECAP1, NEIL2, NEK11, NELFCD, NFKBIL1, NFU1, NHEJ1, NIT1, NMD3, NME3, NOLC1, NOP56, NPEPPS, NPIPB5, NT5C, NTMT1, NUB1, NUCB2, OBSCN, OCIAD1, ODF2, OGFOD2, OS9, PABPC1, PABPC4, PARK7, PARP9, PASK, PAXBP1, PAXIP1, PCBP4, PCLO, PCNT, PEA15, PFKM, PHKG2, PHPT1, PIGG, PIGT, PKMYT1, PLAGL1, PLD3, PLSCR3, PNISR, PNPO, POLL, PPIA, PPP1CC, PPP4C, PPP4R3A, PRMT5, PROM2, PRRT2, PRSS22, PSMA4, PSMD4, PTPN13, PUM1, PVR, QTGAL, RAB15, RAB17, RABGGTB, RAD51C, RAD52, RBCK1, RBM3, RELL2, REX1BD, RFX5, RHOT2, RMND1, RNF123, RNF146, RNF185, RNF31, ROGDI, RPAIN, RPL10A, RPL12, RPL17, RPL35A, RPLP0, RPS12, RPS6KB2, RPS8, RSRP1, RWDD2B, SEC31A, SEC61G, SETD2, SFSWAP, SH3YL1, SLC25A22, SLC26A6, SLC37A4, SLC52A2, SLC6A9, SLCO4A1, SMARCC2, SNX11, SNX17, SPATA20, SPG7, SPINT1, SREBF1, SSR3, STARD10, STK11IP, SUMF2, SUOX, SVIL, TAF6, TAFAZZIN, TARDBP, TBC1D8, TFRC, THOC2, TMEM126A, TMEM161A, TMEM79, TNFRSF18, TP53I3, TRERF1, TRMT1, TRMT2B, TSC2, TTC21A, TUBGCP6, TXNRD2, U2AF1L4, UBAP2L, UBE2N, UBE2T, UBE4A, UFD1, UFM1, USP32, USP37, USP5, VAMP7, VMO1, WDR35, WRAP53, XPOT, YAP1, YIPF3, ZC3H14, ZDHHC4, ZFPL1, ZNF383, ZNF561, ZNF707, ZNF75D, ZWINT, ZXDC
Column: can-25-4971_table_s10_suppst10.xlsx-EMPTY-A5SS_MATS_JC-GeneID

Genes (332): ABCB8, ACAA1, ACAD9, ACSF3, ADAMTS13, ADAR, ADCY9, AFAP1L2, AKAP8L, AKT2, ALDH16A1, ALDH18A1, ALDH3B1, AP1G1, AP1G2, AP4M1, APEH, APRT, ARHGAP27, ARRB2, ASIC1, ATG16L1, ATG4B, ATP2C1, ATP5MC1, ATP6AP1, ATXN2L, AUP1, BACC1, BAZ2A, BCL2L1, BCL9, BEST1, BRCA1, BRF1, BSCL2, BUD23, C18orf54, C5orf22, CCDC14, CCN5, CD151, CD46, CDK11A, CDK16, CDK5RAP3, CDK7, CENPX, CFL2, CHD4, CHEK2, CHTF18, CIROZ, CLN3, CLTCL1, CMTR1, CNOT4, COBLL1, COQ7, CPEB2, CSAD, CTIF, CTNND1, CTSL, CWC25, DCUN1D1, DDX3X, DEDD, DEDD2, DET1, DGLUCY, DHPS, DNAJC16, DPH2, DPP7, DPY30, EEF1D, EIF2B5, EIF3K, EIF4G2, ELMO3, EMC4, EOLA2, ERAL1, ERBB2, ESPL1, ESRP2, EXD3, EXOSC1, FAHD2A, FAM114A2, FAM149B1, FANCA, FANCL, FBXW5, FIBP, FIGNL1, FKBP10, FNTA, FPGT, FUZ, FXYD3, GAPVD1, GDAP1, GET1, GNAS, GORASP1, GRK2, HAGHL, HARS1, HAUS4, HDHD2, HEXD, HMGN2, HP1BP3, HSD17B10, HSD3B7, HSF1, HSF4, HYI, HYOU1, IFI6, IL17RC, ING4, INPP5B, INTS6L, IRF3, ITFG2, IVD, JADE2, JMJD8, KANK2, KCNN4, KDM2A, KHSRP, KLC1, KLK11, KMT2D, KRABD4, LETMD1, LMLN, LRRC28, LRSAM1, LZTR1, MADD, MAGIX, MAP3K4, MBD5, MCM4, MCRIP2, MEIS3, MGAT4B, MGLL, MIB2, MIER1, MIGA2, MLX, MPI, MRPL21, MRPL43, MRPS11, MRPS23, MRRF, MTMR11, MTO1, MUTYH, MVD, MYL5, MYL6, MYO15B, NAA16, NAA38, NAA40, NAA60, NADK, NCDN, NECAP1, NEIL2, NEK11, NELFCD, NFKBIL1, NFU1, NHEJ1, NIT1, NMD3, NME3, NOLC1, NOP56, NPEPPS, NPIPB5, NT5C, NTMT1, NUB1, NUCB2, OBSCN, OCIAD1, ODF2, OGFOD2, OS9, PABPC1, PABPC4, PARK7, PARP9, PASK, PAXBP1, PAXIP1, PAXX, PCBP4, PCLO, PCNT, PEA15, PFKM, PHKG2, PHPT1, PIGG, PIGT, PKMYT1, PLAGL1, PLD3, PLSCR3, PNISR, PNPO, POLL, PPIA, PPP1CC, PPP4C, PPP4R3A, PRMT5, PROM2, PRRT2, PRSS22, PSMA4, PSMD4, PTPN13, PUM1, PVR, QTGAL, RAB15, RAB17, RABGGTB, RAD51C, RAD52, RBCK1, RBM3, RELL2, REX1BD, RFX5, RHOT2, RMND1, RNF123, RNF146, RNF185, RNF31, ROGDI, RPAIN, RPL10A, RPL12, RPL17, RPL35A, RPLP0, RPS12, RPS6KB2, RPS8, RSRP1, RWDD2B, SEC31A, SEC61G, SETD2, SFSWAP, SH3YL1, SLC25A22, SLC26A6, SLC37A4, SLC52A2, SLC6A9, SLCO4A1, SMARCC2, SNX11, SNX17, SPATA20, SPG7, SPINT1, SREBF1, SSR3, STARD10, STK11IP, SUMF2, SUOX, SVIL, TAF6, TARDBP, TBC1D8, TFRC, THOC2, TMEM126A, TMEM161A, TMEM79, TNFRSF18, TP53I3, TRERF1, TRMT1, TRMT2B, TSC2, TTC21A, TUBGCP6, TXNRD2, U2AF1L4, UBAP2L, UBE2N, UBE2T, UBE4A, UFD1, UFM1, USP32, USP37, USP5, VAMP7, VMO1, WDR35, WRAP53, XPOT, YAP1, YIPF3, ZC3H14, ZDHHC4, ZFPL1, ZNF383, ZNF561, ZNF707, ZNF75D, ZWINT, ZXDC
Column: can-25-4971_table_s10_suppst10.xlsx-EMPTY-A5SS_MATS_JC-geneSymbol

Genes (256): ACAD10, ACADVL, ACTN1, ACTN4, ADCY1, ADCY6, AGAP4, AKR1A1, ANKRD13A, APBB2, APH1A, ARMC9, ATF2, ATG13, ATG4B, ATP11A, ATP2A3, ATP6AP1, ATRN, AUP1, BCAS3, BCL2L11, BCLAF3, BORA, BRD10, BSCL2, C1orf50, C2CD5, CADPS2, CALU, CAMTA2, CAPRIN2, CCAR1, CCDC125, CCDC90B, CCM2, CCNB1IP1, CD164, CENPK, CHMP1A, CKAP5, CLN3, CNOT2, COL5A1, CRPPA, CSAD, CTBP1, CTC1, DARS2, DCAF11, DCUN1D4, DEDD2, DENND1A, DHRS3, DHX40, DMKN, DNM1, DNM2, DPP8, DPY19L4, DPY30, DRC4, DST, EEF1D, EIF4G1, EIF4G3, ELMO3, ELOVL1, ENDOV, ENSA, ENTREP3, EPB41L1, ETHE1, EXOC7, EXOSC7, EXOSC9, FAM13B, FAM161A, FCHO2, FCHSD1, FLOT2, FXYD3, FYN, GALK2, GCLC, GCN1, GCOM1, GIGYF2, GIT2, GNB1L, GON4L, GREB1, GSDMB, GSK3A, GTPBP10, HDAC10, HECTD4, HIPK3, HMBS, HMG20B, HMGN1, HPS5, HSD3B7, HSDL2, HSF2BP, ILDR1, ITFG2, JAG2, KCTD20, KDM6A, KIAA1191, KIF14, KIF9, LAMA5, LARS1, LDAH, LRR1, LSM14B, LSR, LTBP4, LYPLA1, MAP4K4, MCM8, MDM2, MEGF6, METTL26, METTL5, MIF4GD, MLPH, MOGS, MORF4L2, MPDU1, MTHFSD, MTM1, MTMR2, MUC1, MYEF2, MYG1, NARS2, NBPF9, NFATC2IP, NGLY1, NPHP4, NPLOC4, NPRL3, NR2C1, NSUN6, NUSAP1, OCIAD2, OGDH, P4HA2, PARPBP, PBX2, PDK1, PDS5A, PDXDC1, PGAP3, PGM2, PHYKPL, PIK3C2A, PILRB, PKD1, PKIB, PKM, PLAGL1, PMF1-BGLAP, POLI, PPA2, PRDM15, PROM2, PSMA4, PSPC1, PTK2, RAB18, RAB29, RABEPK, RAD51D, RALB, RANBP10, RBBP7, RBM47, RCC2, RFX2, RHBG, RNF121, RPL10A, RPRD2, RPS25, RPS6KB1, RPS6KL1, RSRC2, RTKN2, SBNO1, SEC16A, SEZ6L2, SF1, SHC1, SLC20A2, SLC2A8, SLC35F5, SLC3A2, SLC66A3, SNED1, SNF8, SNX19, SOS1, SPATS2L, SPIDR, SPINT1, SPNS1, SPOP, SRSF11, SSBP2, SSBP3, STK11IP, STX16, SUSD1, SVIL, SYNE2, SYNJ2BP-COX16, TARBP1, TARDBP, TBC1D22A, TCTN3, THRB, TMEM116, TMEM126B, TMEM164, TMEM179B, TMEM230, TMEM259, TMEM87A, TP73, TRAPPC10, TRIM37, TRIM5, TSC22D4, TTC13, TTC23, TUBD1, TUT4, UBAP2L, UBE2G1, VPS13B, WIPI2, WNT7B, XPO5, YEATS2, YY1AP1, ZC3H14, ZMYND8, ZNF518A, ZNF664, ZNG1A, ZNG1B, ZUP1
Column: can-25-4971_table_s10_suppst10.xlsx-EMPTY-MXE_MATS_JC-GeneID

Paper: PMC13669733 (part 4 of 16)
